Paper: PMC10104878 (part 81 of 99)
Source: Rummagene, which extracts columns of genes from supplementary tables. Genes are given as human symbols even where the study used another organism, and not in the table's order.

Column: 41419_2023_5788_MOESM3_ESM.txt--Unnamed_723
Caption: on five independent GBM expression datasets for all the human TFs [33] (Supplementary Table **S2**)  Supplementary Table S2
Genes (89): KIF2B ARHGAP1 BMP15 MAP4K1 TPST2 IL15 GATA2 WNT8B R3HDM2 CD72 PLEKHG3 NT5M PRICKLE3 RGCC H2BC15 IBA57 ZC3H7B SCRT1 RIN3 CIMAP2 MYL1 TIMP4 LBR SYMPK C1orf105 NUP37 PHACTR1 PLEKHA6 DERL1 IHO1 CARMIL3 LARGE1 AIP FAM221B RCN3 SHH PRDM11 SMAD6 CD14 TMEM229B CACNA1I KLK11 CDC42BPG ATP6V1C2 WDR55 TMPRSS13 KRTAP17-1 CD1A SV2A CSF2 JAK3 OVGP1 GHITM ALS2CL TMEM100 PAPPA2 DTNB CXCR3 KCNH6 CYLC1 USP29 USP6 MYOZ1 SYT12 H4C13 B3GNT6 TRPC7 KLK2 TTC22 MOGAT2 MRPL16 E2F4 C10orf62 TMEM150A PKD2L1 LMTK2 CASP1 SRF LPCAT4 KIF1A GIPC1 DDX18 MAP2K5 IGSF9B TEX13B SPMIP5 IL17A TGM2 PCM1

Column: 41419_2023_5788_MOESM3_ESM.txt--Unnamed_724
Caption: on five independent GBM expression datasets for all the human TFs [33] (Supplementary Table **S2**)  Supplementary Table S2
Genes (97): PRF1 LRCH4 CCDC149 LMTK2 POMK LDB3 PTGDR PLA2G12B ZKSCAN7 PIP5K1A CD5 SYN2 GFM1 TMED10 DDC WASF1 MYO7B ACTRT2 PRSS33 L3MBTL1 PIWIL2 TFPI PLAAT2 RNF138 EPN3 LMX1A DNAAF1 SAMD4B CD163 ASCL2 DAPL1 HS3ST3B1 BAZ1A PARP9 MVB12B RAP1GAP PADI4 SLC5A2 SIT1 HADHA RPS28 CLCN4 C14orf132 MMP15 CDKN2B SOX15 DCPH1 TRADD TESPA1 PRL ABCE1 VWA5B2 AK1 CLDN9 LRRC74A COL4A3 SEC14L3 MUC4 TSPY1 RAB3IL1 ARG2 PRPF3 MLN FAM153A PPP1R2C LARGE1 ISCA1 CFAP74 S100A5 RPL3L ALPL PDCD6IP GGTLC2 INO80D COX19 ZYX SLC12A4 EZH1 LHPP SYT15 ASCL1 TSPAN1 GARIN6 SYNE3 NRG1 MAP4K2 NEBL XCL1 PDE6B CASP10 CCKAR RXRA OVOL2 HCFC1 GAST LYVE1 RPGR

Column: 41419_2023_5788_MOESM3_ESM.txt--Unnamed_725
Caption: on five independent GBM expression datasets for all the human TFs [33] (Supplementary Table **S2**)  Supplementary Table S2
Genes (89): EXOC3L2 FERMT3 PAX4 WTAP ZNF771 SATB1 SEMG1 P2RX1 TTC38 PLG ATP6V0E1 PDK2 ASRGL1 CA12 MESP2 MASP2 SCNN1A DNAH3 SHH TOM1 DDX6 MICU1 CYP3A43 CRYBG2 PDGFB MMP17 TRPM1 SUN5 CD1A HTR3B HDAC10 BFSP1 KCNC2 GPR75 ZCWPW1 DLGAP4 LDLR SIM2 PDIA3 CD1B TTPA LGALS8 NEU3 IZUMO4 ZNF22 ITGA3 PRSS8 ABHD5 CDK5R2 TBX1 HR DPYSL4 SMOX ZNF804A GAS2L2 FSCB CA1 DLGAP2 CDHR1 SP140L TRIML1 RAG2 ADAD2 PLXNB2 TXNDC2 TEF PPP2R5C IQCF3 DGAT2 RUNX1 CSRP3 C11orf16 CPT1A MFNG SPTBN2 PDIA5 RPRD1A CELA1 TGIF1 CPN1 IRGC NGF TXNRD2 RUNDC3B C1QBP BUD31 CDKL1 THAP12 CARMIL3

Column: 41419_2023_5788_MOESM3_ESM.txt--Unnamed_726
Caption: on five independent GBM expression datasets for all the human TFs [33] (Supplementary Table **S2**)  Supplementary Table S2
Genes (93): SYNGR1 FUT5 OOEP ETV7 SERHL2 TMEM190 CCDC9 FRAS1 DPPA5 SPATA6L ZIM2 MRTFA ACRV1 RETNLB EHD3 BMERB1 PPP1R2 CACNG7 NRDE2 ODAD2 TENT5A SYT7 BARHL1 AGTPBP1 ATP1A4 P2RX5 TMEM88 TTN MYCBPAP LTK ABAT DPF2 BRF1 ACTN1 FBXL18 CDH23 NDST1 GLOD4 KLK14 DNAJB12 MYL3 NBPF3 ZNF75D CIAO2B ATG10 DLG5 CD5L DNAJB8 ARID1A CCT8L2 NELL2 MTSS1 ODF4 ZNF177 STH MLPH FGF18 KDELR3 TTR ITPK1 SYNPO2L TKTL2 IFNB1 MARVELD1 UTS2R RASSF9 ZNF335 C16orf82 ICOSLG KAZALD1 LARP4 SOD3 MYO7A STRADA NEUROD2 LAMA1 DCPS LIMD2 ESRRB BCCIP NRP2 TM4SF5 KCNQ1 CACNA2D4 MAT1A CYTH1 IGL KHDRBS2 FETUB DDX6 NUDT7 P2RX6 C6

Column: 41419_2023_5788_MOESM3_ESM.txt--Unnamed_727
Caption: on five independent GBM expression datasets for all the human TFs [33] (Supplementary Table **S2**)  Supplementary Table S2
Genes (89): PKDREJ C1orf105 RAB34 CLSTN2 CABP2 GALC XRCC6 GJC2 SHANK2 PLEKHA8 ADAMTS2 KLK2 AMPH AVPR1A SLC34A1 SPATA31H1 KIFC2 FBXO28 RAE1 PSIP1 SERPINA2 P2RX6 NKX3-1 CACNG6 ALMS1 KCNQ2 SEMA3B ENPP1 SEC14L4 TAL1 IL2 RPS6KA5 CD5 JAK3 ABCA2 PTPRD CEACAM19 SERPINA4 SPEF1 PRSS23 RGS12 RARRES2 TMCO1 APC ANXA9 TFAP2B JRK SCLY TSPAN6 DERA KIF26B KALRN TSNARE1 MAP4K3 RASAL2 FAM194C GK ADRA1B TAS1R2 ATAD2 KLRC3 FSHB PLAAT2 DEFA4 CIMIP2B NR5A1 HTR3B ESR1 GRK6 ACTL8 PAQR6 NPHP1 FUT5 MMP28 NEURL1 CSN3 BLK POU2AF2 OR1A2 ARHGAP18 USP15 TSPOAP1 GADD45A ZNF221 OSBP2 EPO OR51B2 SNTB2 HCRTR1

Column: 41419_2023_5788_MOESM3_ESM.txt--Unnamed_728
Caption: on five independent GBM expression datasets for all the human TFs [33] (Supplementary Table **S2**)  Supplementary Table S2
Genes (90): LIPG ZNF460 C15orf62 SERPINA4 MS4A1 STK40 ALPL ADRA1A EXOSC2 PIN4 FAM47B TNFRSF10B GFRA2 CD5L LILRA1 ADAM11 PGLYRP4 FA2H PIK3R5 LAPTM4B COPS9 PRDM11 CPN1 OPTC TTC22 INA PRKCE BMP7 KCNH6 P2RY2 NF2 TUB PHYHIP MAP4K1 ZNF843 PDIA2 C8B SH2D1A CEACAM3 HNF1A CAPNS2 SMARCD1 VIPR1 PAX4 MYT1 LRRC18 TTC38 KHK SYT1 ADH5 ERICH1 UBA3 F13B RNF122 TNPO2 CD6 SQSTM1 C8orf74 APOBEC3B EFR3B SLC28A1 SENP6 H1-7 KCNJ4 CHST3 BEX1 SHBG TBX10 TMEM92 DRC7 DNAJB12 NPPB ELOB MPP3 B3GNT4 RNF5 ALOXE3 TIGAR PERM1 ZFP36L2 GSG1 MYH8 MC1R IVD SLA2 MRPS10 ODAD2 UNC5A TGFB1 TWF2

Column: 41419_2023_5788_MOESM3_ESM.txt--Unnamed_729
Caption: on five independent GBM expression datasets for all the human TFs [33] (Supplementary Table **S2**)  Supplementary Table S2
Genes (97): TRMT1 AKR7A2 TCERG1 COX15 FBXO39 DNM2 RET CCDC9 CXCR3 ADCY1 KRT20 TBCD NECAP1 NUP214 EVX1 WAPL RASL10B RNF8 MED14 MYL1 NOTCH3 PSPC1 CCL22 UTP11 CD177 SPATA6 SQSTM1 PLLP NDOR1 ALPG KHDC3L CCDC87 P2RY4 OR51E2 KCNQ2 WNT6 SLITRK6 MLLT1 FBLN1 DYNC1I1 VIPR1 SAP30L CRB3 SPTBN1 PARD3 TBC1D10B P2RX6 PRDM9 NRK PLD1 GJA5 ZP2 LMAN1L MMP14 NRL MNT ATP2A3 TSPY1 POLG LPO EPSTI1 STAU1 AFF3 GPR162 TNNI1 C8A MEF2B PSG1 CRYAA NTAN1 LGR5 SFTPB MDGA1 CCDC40 KDM6B DGAT2 KLHDC3 EMILIN2 VRTN SLC23A3 SFT2D3 KIR2DL2 DNASE1L3 PCSK6 SERPINA6 SYT12 CD200 HLA-DOA CAPNS2 MAML3 GPR50 NANOS3 GRIA4 FAM170B TULP2 CHPT1 BICDL1

Column: 41419_2023_5788_MOESM3_ESM.txt--Unnamed_730
Caption: on five independent GBM expression datasets for all the human TFs [33] (Supplementary Table **S2**)  Supplementary Table S2
Genes (95): CTAGE1 SPP2 FUT6 MADCAM1 KCNK6 UPK2 HECTD4 MYOM1 P2RX1 BPIFB1 MRPL22 RHBDL1 ACVR2A SAXO1 TAF1C RPL23 CHAT RCHY1 HTR7 GJD2 CAPN11 RTN3 APCS ARHGEF15 CHIA PPP2R3A DPP7 ARHGEF11 TNR LRRC36 RBM12B SLC9A2 TMEM40 CEP152 COL3A1 MAP3K4 CYP3A43 MYL2 RGR TUSC2 ZMYM3 PRDM2 ACTR6 FGF3 HTR3C TXK PTGDR2 RAB6A ERP44 ACRBP SRC PADI3 ARPC2 ATXN3L SERPINB10 BCAM DOC2A GPLD1 NTN3 TAGLN2 TBC1D25 LILRB3 DBH PADI4 COX4I2 TYMS ANK1 CELSR1 RECK TXNDC2 SPPL2C VGLL1 BARX2 PAX8 KLHDC8A OOSP2 POU2F3 WNT2 CACNA1G MFNG HLF GRK6 GGTLC1 GPN1 ABCB11 CCNP WT1 GRIP1 ZSCAN2 TMPRSS15 RSPO4 WNT7B WNT3 LYZ ELP1

Column: 41419_2023_5788_MOESM3_ESM.txt--Unnamed_731
Caption: on five independent GBM expression datasets for all the human TFs [33] (Supplementary Table **S2**)  Supplementary Table S2
Genes (88): ADAMTS15 PADI4 GPR50 CLDN10 ARR3 AFDN BPIFA1 HNRNPR PTGIR KRTAP4-6 FBXL18 LCE3D WNT11 CLTB RCAN1 NKX2-1 AFG2A TNS4 SSTR5 SERPINB13 PPT2 LEFTY1 CDC42BPG FBXL20 FZD5 AVPR1A FERRY3 GRIP1 TMPRSS15 OTUB1 SPACA1 PRSS2 PTCD2 SGCD CLDN1 CD5 CDHR1 GFRA4 CDX1 SCN7A RPL18 FGA SPATA31H1 GRM4 PRPF4 KCNQ2 MTMR6 SAXO4 LDLR CHUK COL8A2 SRGN BCL2L10 POLR1C SLC3A1 ZIC4 ANKRD53 ZBP1 WNT9B MZF1 CDC25C GRK3 SLC22A8 PIGM TRMT2A FUT7 PAX5 TGM6 ST8SIA2 CACNA1F OPRM1 MGAT3 REV1 SLC5A7 SOX15 GSTO1 ASB16 GALM TMEM102 CACFD1 DDX19A SLC5A8 KCNJ1 HAP1 NME8 CRHR1 COBLL1 CASP7

Column: 41419_2023_5788_MOESM3_ESM.txt--Unnamed_732
Caption: on five independent GBM expression datasets for all the human TFs [33] (Supplementary Table **S2**)  Supplementary Table S2
Genes (97): GGA2 UBOX5 SRP72 NCAPG2 ATP2B3 C10orf62 LSP1 CACNA1A HGSNAT FARS2 LEPROTL1 CAMK2N2 GNB3 MGAT5 AGER SLC11A1 PAPPA2 KIR2DS3 KCNAB2 ASIP AP1M2 SULT2A1 MTMR7 PRLR APOC3 CNBD1 DLGAP1 SERPINC1 CIAO1 DBH PDE4DIP LPAR3 STXBP6 CACNG6 GNAS TNN ARHGEF6 DEPP1 CA1 SYNE4 APH1A KCNK15 PPP1R1A THAP12 RALA SIGLEC7 RIPK4 HMGN3 SLC67A1 ZNF414 CDC14A ZNF460 TAS2R3 CCNP CYP21A2 ADAMTS17 IFNA21 RNF39 BMP8B NUDCD3 GMCL1 EFCC1 NENF BPIFB1 OTC GLYATL1 WDFY2 CEACAM3 OPA1 VGLL1 ACO2 CPNE7 HPCAL4 OPN5 CASR WASL CLTCL1 GIPR YIPF2 ULBP2 MVD BAIAP2 NCKIPSD RECQL5 SLCO1A2 KRT3 IGL KHSRP GBX1 CYP2D6 ARTN PRR14L NDST2 CDKL5 EFNA5 RUNX1T1 SLC41A2

Column: 41419_2023_5788_MOESM3_ESM.txt--Unnamed_733
Caption: on five independent GBM expression datasets for all the human TFs [33] (Supplementary Table **S2**)  Supplementary Table S2
Genes (95): TRAPPC9 PNLIPRP2 IFNB1 BICDL1 CCT8 RPLP0 ATP1A3 AIDA RTEL1 ANKRD24 IL17C TMED7 MYT1 CFHR4 KIR2DL3 SLC35A2 NAT8 CACNA1D DLGAP1 TADA2B RABEP1 VWDE TF CLDN4 PDPK1 SIDT1 AVPR2 BPY2 TMEM33 SPRN OGFR PARD6B CDH20 GPR52 CRYM CASP8 GNAO1 APPBP2 ACSF3 KLK4 SLC38A6 CNMD SFTPC GRK5 TBCD DIAPH3 CACNA1H ZP2 H2AC15 IL13 CA11 FRMD1 DMPK CHRNB3 NAA11 YARS2 ASB2 TP63 SPTBN5 TAS1R2 ULK4 UBTD1 MAS1 GPA33 KRT23 MTSS1 KALRN SLX4 FMR1 TAF11 WAPL RPL10 SMG8 GK2 PRM2 ANKRD1 FGF18 HNF1A CDH16 CACNA1I TSHB FNDC7 BCL10 SPACA4 NPEPPS CCDC70 TAB1 LARP4B CD33 PDE11A FGF22 MTMR3 COQ10B CDH8 PPY

Column: 41419_2023_5788_MOESM3_ESM.txt--Unnamed_734
Caption: on five independent GBM expression datasets for all the human TFs [33] (Supplementary Table **S2**)  Supplementary Table S2
Genes (89): ADGRG7 MAG DEPDC5 RREB1 P2RX5 G6PC1 CCDC186 SMPDL3B OPRL1 THEMIS2 KCNG4 MB POLR3C B3GNT3 AVPR1B EXTL1 ZFX PPP1R9B SIGLEC8 F11R YBX2 SYCE1 KRTAP4-4 DGKI KAZALD1 WSCD2 RAP2A TDRD5 SIRT5 ELL PCSK6 TSPO2 PARD3 KIAA0319 BMP4 PDE10A PIDD1 PITX3 KCNK13 EXOSC5 PTPRB SH3BP5L NPC1L1 SAMD4A MYL4 ELK4 DAB2 DNAH8 FBXL18 ATXN2L CYP4A22 TRIM2 TEX101 APOC3 DLGAP2 FARS2 TNP1 AMACR TPO CYTH4 UPB1 BSND ADCY9 MGARP CIITA GRP USP19 NELFB KIR2DS1 SPATA6 PAK2 GCNT3 VAMP1 DCUN1D1 GOSR1 RUNX1 TMX1 FGF16 MAPK8IP3 CLDN3 LILRA5 MYORG SV2B NKD1 SGCD ZDHHC18 PAH SPAST DLEC1

Column: 41419_2023_5788_MOESM3_ESM.txt--Unnamed_735
Caption: on five independent GBM expression datasets for all the human TFs [33] (Supplementary Table **S2**)  Supplementary Table S2
Genes (96): CTNS DNASE1L2 TDRD1 PAX4 AFDN MAP3K13 MAPK8 CIAO1 IL2RA PLA2G3 TNR SPTLC2 ZNF200 GPR183 SUMF2 PRG3 CCL17 MYRF FOXE1 CCN5 ECE2 MTMR7 CLK1 PRDM10 SAG KLK13 MBD3L1 CD28 SLC4A9 CCL25 SYNJ2 DENND11 SRI LDB1 SGCG HMGN4 SMOX MTNAP1 NUP188 GABRR2 THSD4 HAUS6 ANO2 PCSK4 RGS12 TRIM48 IL3 TRIP6 RPA3 MVK PTPRN2 PAGE4 TM4SF1 TAAR2 SLC6A2 TNFSF14 ARHGAP23 KRTAP4-6 PRSS55 MPL TXNDC15 UPK1A CDH15 CXCL17 APOC4 SPAG7 CALML6 POU6F1 ITPRID1 CER1 TGFA TCAP KIF2B CNKSR2 HTR1A CELA3B TRHDE MIA DYRK2 CIDEA CARD19 NPHS2 LRRC43 GCLC TMA16 HES7 UQCR11 MC3R ZSCAN10 ELOA2 MS4A15 SLC22A13 GLP1R PYGO1 SORBS1 PRSS22

Column: 41419_2023_5788_MOESM3_ESM.txt--Unnamed_736
Caption: on five independent GBM expression datasets for all the human TFs [33] (Supplementary Table **S2**)  Supplementary Table S2
Genes (92): TGM5 GABRB3 NMT2 SMCP SEPHS1 ESR1 TBX10 GDF5 OR3A1 LARGE1 IFNG STS TAF1B SPDEF MAGEC1 PAX7 FCRL4 MINK1 TM4SF5 RAB2A AVPR2 S1PR2 REN NPAS2 DDX31 LRRC23 CHRNA3 DDX47 RNF17 MED23 RAX POFUT2 ZNRF4 FAM178B PCDHA10 ADAM19 RRP1 MAPK15 CFLAR GAD2 PLA2G12B AGXT TYMP OR2H2 SLC35A5 EXT2 SLC7A1 APOBEC2 TPO CD37 SH2D2A RARA CAMK1D ADAMTSL2 MALL SLC22A8 BEND7 COL27A1 PTAFR SYT15 BCAR1 ADARB2 PYGM IL22 COPS2 SWAP70 ANK1 AHSG TTLL10 S100G CIMAP2 HTR7 GPR135 GPRC5D TANK SFTPD EPB41L4A PLAAT2 GNAT1 GFRA4 GNAO1 PITX3 TNFRSF25 ZBTB5 RNF135 C8orf74 ADCY10 UPK2 LHX4 HPF1 ARHGEF39 GSK3A

Column: 41419_2023_5788_MOESM3_ESM.txt--Unnamed_737
Caption: on five independent GBM expression datasets for all the human TFs [33] (Supplementary Table **S2**)  Supplementary Table S2
Genes (97): SPMAP2 MGAT4C TEX14 FUT6 IRF5 CRIPT EPS8L3 CACNA1F TTF2 ZBTB47 TMEM63B DUT LDLR KALRN TMEM59 PSD4 NMNAT3 KYAT3 ZSWIM8 S1PR4 ADCY4 OR7E24 SCNN1A CCDC85B FTO CLDN16 UBE2NL GPR27 FGF19 GPRC5D BTN2A2 SH2D3A USH2A EXOC3L2 AREG SEC24C PTPN11 ZNF468 MCHR1 ABCC12 CLXN SPRR4 PPIL6 SCN4A IFNL2 LEPR SHISAL2A TRAPPC13 JARID2 SYDE1 IGHMBP2 MVK ZNF235 GCG MIP SLC25A27 ZNF598 BMP3 MED17 PTGES RTBDN FGFR4 PDZRN4 LHX5 COMT UPK1A NRG1 CYP2F1 RBP2 CLSTN1 MKRN1 MAGI1 PAX9 RILPL2 NDRG2 YIPF2 BMP1 EPHA10 ANKEF1 ATAD3B CIITA DNAJC16 RETNLB ITPK1 TSGA10IP TMEM176B MEP1B SOCS1 EDDM3B MAPK15 KCNAB2 PEX16 PAX8 KIAA0930 MEPE RIT1 CTRB2

Column: 41419_2023_5788_MOESM3_ESM.txt--Unnamed_738
Caption: on five independent GBM expression datasets for all the human TFs [33] (Supplementary Table **S2**)  Supplementary Table S2
Genes (91): CHRNA4 USHBP1 BAG3 USP29 ALDOB DNAH17 MLN CSGALNACT1 PRR15L RBP3 SHBG IFNL1 WFDC13 DUSP5 GNG8 DOCK9 MYO5A PAK4 NCR2 CCIN MEIOB ZNF18 ERBB3 PDLIM4 IL36R TSPAN6 MEF2C ZNF277 GLRA3 BMP15 LIPG GCNT4 ATPAF2 ANKRD31 FAXDC2 BHMT MPL SERPINB1 GPLD1 CLTA AKR1E2 PCDHA10 SLC16A3 TYRO3 SYCE1 PDE4A MASP1 COL4A3 AHCTF1 PAX9 SPATA46 TPST2 MTO1 BCORL1 LBX1 P2RX2 CD8B SKIC8 RLN2 TNS4 CHRNG SYMPK RAB3B RNF139 RFPL3 KLK15 SLC7A1 PCF11 GRPR PRDM11 RALGPS1 CAPN13 RPS6KA5 ZNF467 TRAK1 LRRC43 IGFALS ADGB ZNF518A PGS1 CDX1 MAP3K10 TAP2 CHST5 CXCR3 REPS2 TRIM55 TDRKH FUT6 ARTN NRXN1

Column: 41419_2023_5788_MOESM3_ESM.txt--Unnamed_739
Caption: on five independent GBM expression datasets for all the human TFs [33] (Supplementary Table **S2**)  Supplementary Table S2
Genes (90): SACK1A PAX8 TIPRL P2RX2 RNF43 SIGLEC5 KHSRP OR51B2 ADH6 EXOSC2 TARS2 LMAN1L RARB SYNGR3 CACNA2D2 KCNK16 MDC1 WNT1 AGXT2 OR10C1 VIPR2 LPIN1 WNT11 SLURP1 SIGLEC6 SCUBE3 CR1 PHF7 PBOV1 TRPV5 CER1 CASR NIPSNAP3B PTGIS KCNK9 ACTR8 ICOS FCHSD2 TCF3 INO80D DDC CDH11 C10orf53 CIDEA WASL DHRS12 ARHGEF16 DNAH3 DUOXA1 NTRK2 COL18A1 TTLL10 CFB ETNPPL TAAR5 SCT C1orf116 FXR2 ATP2C1 SLC17A9 P2RY2 TP53I3 MLNR IGHMBP2 SPATA16 ZNF518A PRMT2 FCN2 C10orf67 CGA NPEPPS LYG2 MMP17 TUBB6 CD40 CEP112 FBXL18 POU6F1 PPP2R5D TCTN2 KIF1B MBD2 MROH7 UPF3B COL6A1 CDC42BPA CCKBR TGM1 CNPY4 ASB16

Column: 41419_2023_5788_MOESM3_ESM.txt--Unnamed_740
Caption: on five independent GBM expression datasets for all the human TFs [33] (Supplementary Table **S2**)  Supplementary Table S2
Genes (93): FNDC1 TRMT1 COL27A1 GPR27 NDRG2 KLK14 B3GNT4 PEG3 TRIM5 FLT3 HPS1 SYN3 THRAP3 GLUL CYTIP ACTL6B CD19 MT1G SLC5A5 PLCH2 ELANE NOVA2 RDH16 F2 MYCBPAP ITGB4 HNRNPA1 BICDL1 GRK5 BTF3 WNT16 CRLF2 DMRTA1 NAALADL2 ZNF335 VGLL1 GRK1 PTPN1 PPT2 CCDC116 NAPSA RNF111 SLC30A2 HIC1 TNFRSF25 CENPF AGRN MBNL1 ASB16 MEIOB P2RX2 TMED5 GLRA1 CARD10 PCDHB1 CIAO3 RAPSN GDNF SEC14L3 KRT4 CCDC134 ASB2 PRSS22 ETV3 CARMIL3 CCDC68 KLK11 IMPA2 RIMS2 MLXIPL CBX2 FEZ2 MAPK11 SERPINB11 DONSON EVI5L ESRRG EPB41 ZC3H7B RALGPS1 TXLNA PLAA PMEL PLEKHA8 KLHL3 CRTAC1 DUS2 ETF1 HIBCH TAOK2 PRSS8 APOH WARS2

Column: 41419_2023_5788_MOESM3_ESM.txt--Unnamed_741
Caption: on five independent GBM expression datasets for all the human TFs [33] (Supplementary Table **S2**)  Supplementary Table S2
Genes (91): MYOZ1 CBARP BSND USP2 MED27 IL1RAPL2 ITGA2B CDH23 COL2A1 PHF3 GDPD5 SLC18A2 DYRK1A PRDX6 AGFG2 SMC3 CNGA1 NPBWR2 KCNC1 IGSF10 CPZ AKAP13 ERG28 MMP11 KIAA0408 CARTPT ART5 CEP250 SPON1 INTS7 TPSD1 VIT HLA-DRB4 SLC3A1 CASP10 SLA2 HDAC11 TP53I11 LHX4 ITLN1 SH2D3A TBCD HMG20B ABCB7 ARHGAP33 MUC16 OPRPN ILRUN HMX1 ZBP1 KLK12 CHP2 ABCG1 PDE11A ODF1 DNER ALDH3B2 CEP57 TGFBR3 RENBP UTP18 EPO ACSL1 RPAP3 MLNR MIXL1 PRLR EHF H1-3 XDH KCNAB1 FZD1 ATP8A2 ABCC6 BCL2L14 SLC22A14 KYAT1 NAA11 SUCLG2 INSRR CARD6 RNASEL FUT3 TMLHE ARPP19 SIX2 NPM1 SLC22A13 CALHM1 FZD6 WSCD2

Column: 41419_2023_5788_MOESM3_ESM.txt--Unnamed_742
Caption: on five independent GBM expression datasets for all the human TFs [33] (Supplementary Table **S2**)  Supplementary Table S2
Genes (93): NFATC4 AHSG B4GALNT3 UBA52 MYO3A PTPN22 PSG3 NECAP1 HSPA4 RAX2 FN1 MMP25 INSL3 NSD3 SQSTM1 RAB17 RNF212 CRABP2 CD58 PARD6B CPLANE2 POLR2A P2RX6 HDAC7 ZC3H18 MTMR8 PDE4C AVL9 ADGRE3 PTGDR2 CCNP LOXL3 DIPK2B ZNHIT3 FOLR3 WDFY3 REG4 TAS2R1 WDR33 EDA2R MOS XPNPEP2 AGTR1 TMCC2 NHLH1 VPS37A PTGDS ADGRF3 TNNT2 SLC19A2 PPIP5K1 B3GALT2 BRD3 NEUROD6 GPD1 B9D1 PGAP6 EPM2A MED25 RP1L1 LDB3 CCDC120 LCAT RFESD LIPH PGC KLK4 PTH2 FNBP1L DBP CYP26A1 BOLL SLC6A3 S100A7 RETNLB SPANXC RGS8 CCK DCAF4 PLCXD2 SART3 COL6A1 GJA8 HUNK PPP2R3C BMP8A NOX1 AGRN FXR2 TRPV1 MPV17L SOX1 SLC12A3

Column: 41419_2023_5788_MOESM3_ESM.txt--Unnamed_743
Caption: on five independent GBM expression datasets for all the human TFs [33] (Supplementary Table **S2**)  Supplementary Table S2
Genes (96): B4GALT6 SBF1 MMP26 RIPK4 SLC13A2 LRRN2 DOHH TET3 GABRR1 UPK1A LPAR3 P2RX6 CHP2 CBARP CABS1 MAP7D1 RIMS2 N4BP2L1 KCNQ4 TENT5A WFDC9 LTF PPP2R3C GDF11 NDST1 GCGR PDZD7 SYNJ2 RANBP17 TSPOAP1 PON3 TNS4 ADCY9 ATP2C2 RAB17 TRMT9B ORM1 PFKFB4 RIPOR2 TEX44 PRDM14 TACR3 SETD1A INCENP ZBED2 PSPN ALLC PCDHA9 CXCR3 C4orf17 DHODH PER2 DHRS7C PSMB2 KLHL1 OR2S2 ACKR5 PPIL2 BDH1 TFAP2B GPR65 SPATA6L TPM3 MOV10L1 LMAN1L LILRA5 SPRR2G BID SIGLEC6 KLK3 CLDN1 TM2D3 TMED3 CDC42 SOS2 SDHC LACRT SCP2D1 PTN GALNT14 PDX1 CLSPN TRA IL36A CD59 CTRB2 KCNK13 PDLIM4 GTF2A1 TACR1 CALCA FGF6 PDHA2 TRMT11 A4GNT INSM2

Column: 41419_2023_5788_MOESM3_ESM.txt--Unnamed_744
Caption: on five independent GBM expression datasets for all the human TFs [33] (Supplementary Table **S2**)  Supplementary Table S2
Genes (89): OPALIN SYN2 WDR48 CASR ZNF45 DQX1 ADAMTSL2 GAL3ST1 HUWE1 SLC28A3 CFTR MAU2 PMEL NLRP12 TAC4 GABRB3 HAVCR2 TMEM254 MPL SACK1A TXNRD2 SSTR4 RGS19 CEACAM1 FUT9 KCNQ3 PLIN5 HMGXB3 DLEC1 ACOT9 PECR GRHL2 PCDHA9 VWA5B2 NKX1-1 ITGB3 ARHGAP32 UTS2R BCHE ZFY RNF122 TNNI1 INS KIF12 GP9 VAMP2 ADGRB1 TMPRSS2 AMBP CD177 EEF1AKMT2 RANBP17 DDX51 SPNS3 DEFB126 SGCA ALB SERPINA2 HR BMP10 MYOZ1 HS3ST1 AKAP6 WDR74 KRTAP5-8 LPCAT4 NSDHL MET OR11A1 SLC22A11 PDPK1 FZD5 FFAR3 SPATA31H1 SIRPA TPSAB1 PTGIR LSM5 TLR9 SLC16A8 DCTN1 HELZ2 GPM6A HIC2 C9orf40 HERPUD1 RASGRP2 VAMP3 PHTF2

Column: 41419_2023_5788_MOESM3_ESM.txt--Unnamed_745
Caption: on five independent GBM expression datasets for all the human TFs [33] (Supplementary Table **S2**)  Supplementary Table S2
Genes (87): IL12RB1 MYLK2 TNP1 SFTPC RANBP17 TTC22 TAS2R3 PTPN1 CSGALNACT1 GRIP1 SLC8A1 GLUD2 WWOX CASP6 MYH8 AURKC ZNF843 KMT5C PEBP1 FBXL18 TAPBPL GNAT1 SYCE1 JADE2 PCDHA9 CTRC MTMR10 NEU2 RMND5A YIPF4 ZFYVE16 FLG NOS1AP DDX6 PSKH1 INSL6 MPO FUT1 RHOBTB1 TBXA2R CD40LG RNF139 GPR31 TREML2 SRBD1 LRRC59 AIFM2 INSRR RAB6B FBRS PHF7 MBTPS2 GAL3ST2 DNAJC5B UNC93A TC2N FGFBP1 CIZ1 ZFAND1 CCDC9 CLEC5A SLC17A3 ITGB1 CPNE7 SPRR2B MEF2D NXPE4 ZBTB37 EXOSC8 DNAH3 CRHBP ZNF208 CCIN LENEP PDGFA BICDL1 PPM1A PON1 EXOC3L4 ELAC2 SNCG DRC5 CDKL5 MEF2B CCDC57 NENF COL17A1

Column: 41419_2023_5788_MOESM3_ESM.txt--Unnamed_746
Caption: on five independent GBM expression datasets for all the human TFs [33] (Supplementary Table **S2**)  Supplementary Table S2
Genes (92): BAIAP2L1 MED21 ATP6V1D AKAP7 ZNF91 LMTK1 AQP6 CABP5 MYH13 IFNA6 CACNG1 ELSPBP1 ARHGAP32 FGF16 TRIM9 HLA-DOA PSKH2 CPNE6 PI15 PCLO JADE3 TREML2 CARMIL3 BCL2L15 FUCA1 TCN1 C22orf31 DDX28 SLC19A3 HOXD3 PYGO1 PTGER3 MYOZ3 DNAAF1 PREPL SURF2 AGBL5 OR6A2 PSD4 NPY TPO SLC25A10 PERM1 IL11 SCAMP1 FN3K TOX ZNF215 IL33 ZNF576 ODF1 KIR2DS3 TNFRSF10D GPR156 ANPEP RHOXF1 G6PD ARHGEF15 FMR1 ST3GAL4 DGCR6L MVD SLC6A20 PLA2G12B ATP6V1C2 SUN1 MPIG6B A2ML1 AMPD3 LLGL1 BCL2L11 UCN3 ZDHHC12 PLA2G6 FBXO24 NUDT18 MYADML2 ITGA9 ZFHX2 C11orf16 FAM171A2 STAT1 SLC9A7 NUAK1 MPPED1 CTSZ MS4A12 PRSS55 ZNF771 NFU1 PEX13 THAP3

Column: 41419_2023_5788_MOESM3_ESM.txt--Unnamed_747
Caption: on five independent GBM expression datasets for all the human TFs [33] (Supplementary Table **S2**)  Supplementary Table S2
Genes (86): RAI1 MTSS1 IVD NSMCE4A ANGPTL3 PCSK9 NKX1-1 ADGRL3 KLK10 CD302 PCDHGA9 ACTL6B HYI MPRIP SEPTIN4 MRM1 VCL GAS2L2 MACIR TSPAN32 SLC13A3 S1PR5 FIBCD1 ODAM ZNF623 SPATA31E1 SLC5A4 SCEL C8orf74 TSHB METTL8 CPT1A RGS7 MBD3L1 SLC6A14 PLCH2 RAB33A IDS LSM8 XIRP1 OTUD7A SUV39H1 OSGIN2 MYOZ1 NGDN MAG SYT7 SPPL2A MAST2 BCAT1 ITGB7 RIT1 LAMC2 PCSK1N RNPEPL1 LRRC52 PKLR BMS1 ZNF221 PSIP1 PSORS1C1 CD7 ASCL1 MOCS3 GRM8 ATF7 CTAG2 SOAT2 HIVEP2 DHRS12 HNF1B H6PD C11orf68 KIR2DL1 DAOA MXRA5 OVOL1 SEMA7A ACVR1B DDX28 MED27 THRA ASCL3 CYP2D6 PHLPP2 MPZ

Column: 41419_2023_5788_MOESM3_ESM.txt--Unnamed_748
Caption: on five independent GBM expression datasets for all the human TFs [33] (Supplementary Table **S2**)  Supplementary Table S2
Genes (89): PEBP1 RBBP9 BPIFB1 TCL1A SLC39A14 REM1 FSD1 SLC22A8 RNF168 PDLIM4 COL11A2 GART GLE1 GORASP2 EPB41 TFIP11 VPS53 SLC25A42 TMEM168 SACK1A B3GALT1 CACNG1 IGFALS SEMA3B HRH4 WSCD2 STKLD1 RIMS1 SLIT1 RCAN3 KIR2DL3 FSHB LCMT2 EPN3 MRPL41 LHB SLC16A1 SYDE1 HES7 PRAMEF12 SH2D3A NPM2 ARHGAP25 STARD10 PLXDC2 TSGA13 PRLR CLDN6 PTGIS SCAMP1 GK2 AQP7 PKP2 SOCS1 TRIM67 MS4A12 HIC2 KIAA0319 HACL2 LRTM1 ADM2 TSPAN4 RAP2A IVL ZNF460 FCHSD2 NRXN1 RUSC2 SMCO1 PRKAR2A ALLC YBX3 ERICH5 PTGES2 GRIK5 SLC1A7 CDK20 PCDHAC1 CA4 RDH16 PAK4 ARMH3 OLFML2B PLIN4 SCLY GRAMD1B WDR70 NKD1 HOXC5

Column: 41419_2023_5788_MOESM3_ESM.txt--Unnamed_749
Caption: on five independent GBM expression datasets for all the human TFs [33] (Supplementary Table **S2**)  Supplementary Table S2
Genes (86): ZBTB39 LIPH ZNF268 DKK4 OGFOD3 CABS1 BLTP1 SASH1 CORO7 C2CD2L SNTB2 FREM3 SLC45A2 NLRP3 PRG3 FSCN3 RIMS2 PSKH1 SLC26A9 CA13 ZNF503 CALCA TACR3 CAPN6 NPFF NPRL3 SLC25A42 MCF2 NRXN2 HSPA14 ESS2 C2CD5 CTBP2 DGKE MOAP1 TM4SF1 FOXE1 ADAM20 GPX5 TAF5 GPATCH4 HKDC1 CCDC134 DEPDC5 PLIN4 TUB ZPBP AMER3 FCGR2C AFG2A WTAP LCOR CYB5A LSM14A CTAG2 SPEF2 GSC2 MS4A2 TAOK2 DDR2 GJB4 ZNF787 RREB1 TEX14 MYL10 EPS8L1 RFC1 TNFRSF4 PVR ATL3 HOXC11 CMA1 CPNE7 TNR KRT7 FASTKD3 HS3ST1 CCDC87 PLA2G1B CALML3 DBP NDOR1 SRPK3 IGFN1 KCNA2 RET

Column: 41419_2023_5788_MOESM3_ESM.txt--Unnamed_750
Caption: on five independent GBM expression datasets for all the human TFs [33] (Supplementary Table **S2**)  Supplementary Table S2
Genes (90): MIA2 CFAP74 RAB40C SLC22A8 GNAT1 ULBP1 KIF3C SULT1E1 RASA3 CALCR ESRRA FGG SMIM3 ZNF518A STARD7 FKBP9 TIMCC RCE1 SNAP91 SLC22A16 CYP2E1 NRG1 SALL2 GALP TESPA1 DLG3 ADGRG3 MAP3K9 HHIPL2 EDAR KRT9 KLK15 SSNA1 GIN1 BMP8A FASN CHRND BMP6 CLEC2B ARHGAP32 CDC20B FERD3L KDM3B MTERF4 C12orf42 TEX13B GPR12 XRCC3 SYK CA4 HSH2D EPN3 CACNA1A CXorf58 ADCY9 KCNH5 TNXB NMT2 LAPTM4B PDE6A NPTXR POM121L2 PRLH MYL4 GPATCH4 AKAP8L SOCS1 CYP4B1 RHOF CCDC47 PGM3 CD59 SCRN3 FCRL3 SMC1A TRIM10 RBM12B FGB REXO2 ADGRD2 CEACAM3 RIMS3 PDE4C NF2 PLA2G2D TPO OOEP KCNQ4 ADAM7 TRIML2

Column: 41419_2023_5788_MOESM3_ESM.txt--Unnamed_751
Caption: on five independent GBM expression datasets for all the human TFs [33] (Supplementary Table **S2**)  Supplementary Table S2
Genes (89): TEX11 MTMR8 NAT1 KLHL22 H2BC12 PLA2G2E SLC39A8 INCENP SFTPB KRT75 PDHB TTLL3 TBKBP1 MAGOH PSKH2 DEFA5 PDE6G ABCB11 GRIN1 ITGB6 IGF2BP1 TCAP SRPK3 YME1L1 OTOF MED24 MAS1L THUMPD2 KLK13 REV3L CELF3 DIAPH1 HFE MAPK8IP2 SCLY AJAP1 HBZ SLC28A2 MDFI BAIAP2L2 TRPM8 ADAM20 LMTK2 TMCC2 NR1I2 GNS SRSF1 PRKCG GNAT3 RUBCN TTLL10 PCDH11Y CRACR2B PSG3 HELZ KCNK15 PYDC1 RITA1 ADAM28 IL22RA1 MTHFR LRRC56 FBXL18 SYNGR1 BPIFB2 CDH8 ALAS2 RBM17 CAMK2N2 ERGIC1 PGK2 PAX3 CLTA GSTA1 CCDC197 RTEL1 TES GIGYF2 PAX9 ASPG ZAN SEZ6L BOK DEFB1 F11R GPR87 SOWAHC XDH RAB40C

Column: 41419_2023_5788_MOESM3_ESM.txt--Unnamed_752
Caption: on five independent GBM expression datasets for all the human TFs [33] (Supplementary Table **S2**)  Supplementary Table S2
Genes (90): NEURL1 MAP3K19 CRACDL SERPINB12 RSRC1 FAM47C LRRN2 IL18BP FBP2 SAG SETDB1 MTMR12 CTNNA3 GTF3C4 KRT38 UAP1 MUC8 CHRM3 CIB3 GJB3 PRKCG THAP1 PLEKHG6 SRSF3 SLC13A4 PDZD7 CHD2 NUTM1 ACSL6 MAOA PAH KISS1 TCEAL9 WNT10A LENEP BRF1 SLC7A8 PTCD3 HRH3 SMTNL1 RAI1 GRAP2 CBARP NRIP1 ABTB2 DNAJC5G CA5B SMCHD1 SGSM1 VWA5A TM4SF5 FGF16 PSMD4 SEMA7A SPMAP1 FBXW10B MYT1 CTIF ABO ZNF710 RCE1 NXPH3 WNT7B GLRA2 RNF17 PTPN22 AGFG2 GBX1 RNF39 OXCT2 SPAG11A CASKIN2 DEFA6 ATN1 TNPO2 WNT3 OGDHL SCAMP1 RECQL4 APOL1 TNMD HNRNPA3 MED12 PSG1 SLC34A1 PHF8 EXOC3L2 NR3C1 FANCD2OS IFNG

Column: 41419_2023_5788_MOESM3_ESM.txt--Unnamed_753
Caption: on five independent GBM expression datasets for all the human TFs [33] (Supplementary Table **S2**)  Supplementary Table S2
Genes (94): CACNA1S TCEAL2 WNT9A RAB40B S1PR4 RUSC2 SHOX2 ARHGAP28 ADCY9 GPR50 BRME1 GYPB NR1H4 GJD4 SMARCA4 SYNJ2 IPO5 CREB3L1 ITPRIP LGALS13 SEC14L3 DDX46 CLPB WFDC8 ZNF688 LAMB4 PTPRH C11orf21 CSMD1 COX4I1 SIGLEC5 CLTB GUCY2F CLIP3 SDHB KRT32 SIGLEC8 CACNA1G SLC10A2 RBFA ST3GAL2 FER1L5 GPR31 NXNL1 ARL4D SYT12 MTMR8 CDH18 ZNF3 SLC5A1 SYT8 COL4A3 YJEFN3 MAPRE3 PAK3 PCDHGC5 NEMP1 GFRA4 NAPSA NIN SEMA4D KCNJ13 GABARAPL1 RNF133 KIF12 ATP5MJ MAGEA10 TRIM15 GP2 TFR2 CLCF1 GSDMC GKN1 PAM MYOF PRKCE GABRP GRIN1 LRRC49 CSRP3 RAI1 PLIN1 CCL24 PQBP1 STK3 LMOD2 CRNN SCTR ADTRP PIP4K2A CD58 ACY3 HOXD9 ESR2

Column: 41419_2023_5788_MOESM3_ESM.txt--Unnamed_754
Caption: on five independent GBM expression datasets for all the human TFs [33] (Supplementary Table **S2**)  Supplementary Table S2
Genes (86): FUT6 SLC6A13 MST1R COL3A1 PRRG2 PLA2G4A SERPINA7 GPLD1 ACTA1 NPHP4 MEGF9 ITIH1 SNAP91 TNK1 CLDN6 RABL6 GNAO1 CDC14B KLK14 CAV2 EXOC3L4 CDK6 TAT TINCR B3GNT8 MED8 XCR1 CISH IHH CDC37L1 PIK3C2G TRPM4 MYT1 NDOR1 AFDN SLC22A11 INTS15 PRLR TM4SF5 CD80 HNF1A PCSK9 ARID5B VWA5B2 MS4A15 TMC2 BRINP3 CPXM2 PLSCR2 LRRC36 THEM6 CYP2E1 WWP2 APOA5 PREPL SMARCE1 HROB CARD10 CUX2 NHLH1 PRM1 VWA7 PRSS8 IFNA21 NPTXR MTNR1B PKN2 SMAD6 TTC23 EPB41L4A PAGE4 GRPR RPL36 VSX1 CYTH4 AIRE NUP188 AQP7 RING1 DIAPH1 HSD11B2 UMOD FATE1 SP6 CKAP2 REC8

Column: 41419_2023_5788_MOESM3_ESM.txt--Unnamed_755
Caption: on five independent GBM expression datasets for all the human TFs [33] (Supplementary Table **S2**)  Supplementary Table S2
Genes (95): DEFB118 PRKCG CARTPT BSND RCE1 DHX58 ABHD3 ADIPOQ PLCXD2 SRSF1 PSD4 PVR KRT73 SC5D TMEM144 EXOC3L2 KDM4B RTCA TRA GPATCH1 USP2 PDE1B NUP160 MGAT5 GDF15 TMCC2 GLP1R PANX2 CBX7 CIDEB CBY2 DOCK6 GBP5 LPCAT1 SLC66A1 IL2RA ULBP1 MAP3K9 CNKSR2 TNFSF11 FXYD2 BICC1 H2AP FGF16 HMGN5 SLC30A8 NUTM1 JAK3 SUPT7L MARVELD3 DNMT3L POU5F1B TM6SF2 NTRK3 FBXL18 AQP5 MUC4 NADK LMOD3 ANXA13 SLC45A2 SLC6A20 ACSM1 PEAK1 RTN2 PRAP1 SULT1E1 NFRKB NRTN TAB1 HOXC12 ANK1 MUC16 TNFSF18 KCNH2 OR5P3 ZNF598 GUCA2A CSF2 CYP4F8 STAB2 BPIFA1 ATF6B RHOD DRD1 CPLANE2 ZSWIM8 NKAIN3 PRB1 MROH7 CD70 KLHL35 KHDC1 NAGLU IL38

Column: 41419_2023_5788_MOESM3_ESM.txt--Unnamed_756
Caption: on five independent GBM expression datasets for all the human TFs [33] (Supplementary Table **S2**)  Supplementary Table S2
Genes (91): KYNU CLDN2 NOX5 GFAP ZBTB12 CCL13 LAYN RARB STKLD1 ACAN IGHMBP2 TTC38 TRMU H2AZ2 CTSW KCNB2 PMFBP1 CASP12 SNAPC4 RECK BPIFB2 BMP1 SUMF1 CD1A EPHX3 PARP10 SIGLEC5 PAX1 EID1 MUC16 NR1I3 CENPO ACVR1B FOXA2 GPR143 RALGPS1 PLXNB1 SLC6A3 KCTD16 NANOS3 CD79A C19orf47 PEX16 ERBB4 ADM2 LRP12 POLG TRARG1 PAN2 CCKAR MUC3A WDR72 PDGFB JMJD6 PSPN ZZEF1 DLK2 SLC17A7 DNAI3 KCND3 PADI1 HDAC5 ARTN CCIN OR5P3 KRT79 SYNGAP1 F12 RND1 PLAAT2 SEC14L4 PLEKHF2 MARK2 TSPYL4 ODAM MUC2 MCUR1 BARHL1 MICAL2 DOCK9 SEC23B SAMD4B CDH8 TMPRSS4 BCL2L14 AGPAT2 MUSK ANKRD30A OR51E2 OLFM1 RNASET2

Column: 41419_2023_5788_MOESM3_ESM.txt--Unnamed_757
Caption: on five independent GBM expression datasets for all the human TFs [33] (Supplementary Table **S2**)  Supplementary Table S2
Genes (92): NEURL1 TNNT3 KCNV2 AAK1 NLGN2 PNLIPRP1 CRLF1 RUNX2 MRAP WRAP53 IL1RN KCNG1 L3MBTL1 KRTAP4-6 TEDDM1 TGM6 CALCA MRTFA SLC6A4 EDAR DOT1L CABP4 FGF6 ACKR5 CXCL2 NR1I2 MVK DZIP3 MYCT1 CSNK1E KLK5 CALCR THAP3 PNMA3 CTIF PADI4 KMT2A CHMP1B DUSP5 MAB21L4 PLAAT2 FERD3L OSGIN1 HNRNPDL GGCX TPSG1 ZNF117 ANKS4B IGL RNF39 DDN NUMB SERPINB12 GPALPP1 SLC22A8 TRMT1 PIK3IP1 MASP1 BFSP1 TRIM36 ERBB2 TCF3 LDB1 MUC3B CD79B NXPE1 CYP2A6 BBS4 HOXD9 KCNA2 GPR18 MAGEC2 ATP2B1 MED13L TMC8 SLC7A1 EDN2 ZFTRAF1 RBM5 GGTLC1 CPZ SGCG HHLA1 CCDC149 KCNE4 RECQL MTMR8 NNAT FOXN4 NCAPH2 BTBD8 MTHFR

Column: 41419_2023_5788_MOESM3_ESM.txt--Unnamed_758
Caption: on five independent GBM expression datasets for all the human TFs [33] (Supplementary Table **S2**)  Supplementary Table S2
Genes (88): LLGL1 TPSG1 CPLX2 PON1 TRPM2 ALDH3B2 OR2S2 CPA5 SLC28A1 IRGC EFR3B FZD9 TRMT9B IL22RA1 EPS8L1 TTC39A WSCD2 PDIA2 TTC38 TRIM5 OR51E2 LYPD1 KCNH1 GPR21 GPR12 AQP2 CASP8AP2 CD1B ARTN TP63 RET LRRN2 RUNX1T1 TPH2 GPX2 UCP3 PPP1R3F XYLT2 TAF2 KLF17 MELTF OR10H2 CD101 DLGAP2 MYBPH RBMS3 GLYATL1 PRKCG MVK PIK3C3 GNAS AP3D1 SLC6A5 TSHZ1 H2AP NDUFAF5 JPH2 MAP4K1 IL1A TMEM252 ZSCAN32 RASL10A NOCT CDX2 IDUA LRRC8B FAM163A CLSTN3 AKAP6 MUC5AC NPM2 MPZ GMPPA TNNT3 CD55 MTMR7 ZFPM2 WWOX NUDT6 MBD3L1 OSGIN1 DPEP3 PORCN LY6G6C VAMP8 ESR2 M6PR KIR2DL4

Column: 41419_2023_5788_MOESM3_ESM.txt--Unnamed_759
Caption: on five independent GBM expression datasets for all the human TFs [33] (Supplementary Table **S2**)  Supplementary Table S2
Genes (96): XDH FOXN4 GPRC5D INS HSD3B1 PCDHGC4 VPREB3 NTN1 TCF3 RS1 TRIM29 SLC25A24 GRIN1 MYEF2 ATXN7L1 CD5L FOXD1 ATP10A OCA2 SARM1 ACY3 SH2D4A SRCAP LIM2 FUT7 MARCO LRRC18 TAP2 IL22RA1 PRSS33 FPR2 TSACC H2AC17 DLGAP1 AGTR2 AAK1 JAK3 KCNK12 PDCD10 ITIH1 TRIM9 PLA2G6 TPSG1 EML2 ARVCF ITGB7 ATP2A3 ZNF169 MASP2 ESS2 SNX16 KRT75 TMEM273 BRDT DCAF7 RUNX1T1 ATP5PO TMED4 STRA6 GYS1 IGL DBT ITPRID1 CNGB3 AP4E1 USP2 CST2 KRT10 CLPB TYSND1 TNK2 QKI ABCB11 DDX31 FUT9 C9orf50 CFP ADM2 SERPINB13 TRIM31 FAM131B MUC5B HABP2 AMACR POMT1 PRRG2 PCDHGA3 MED24 EPHA7 SLC7A4 POU2AF1 UBE2D1 RNASE11 STARD5 TRIM15 ZNF556
